Paper: PMC11602140
Source: Rummagene, which extracts columns of genes from supplementary tables. Genes are given as human symbols even where the study used another organism, and not in the table's order.

Column: gkae903_supplemental_file.pdf-8-siRNAs
Genes (11): RECQL, HLTF, SMARCA5, ZRANB3, EXO1, SMARCAL1, PRIMPOL, MUS81, SMARCA1, BPTF, MRE11
